Paper: PMC10249283
Gene lists read by software from the paper's tables and supplementary files (Rummagene). Names were converted to human gene symbols, whatever the organism studied; row order is not kept.

Column: 13287_2023_3386_MOESM1_ESM.xlsx-Tabelle1-Unnamed_0
Caption: expression of 84 specific genes related to stemness, MSCs and cell differentiation (Additional file **1**)  Additional file 1 Other Mesenchymal stem cell genes
Genes (84): FZD9 BMP6 HDAC1 HNF1A NT5E FUT4 ICAM1 ERBB2 VEGFA COL1A1 KITLG CSF3 PIGS MCAM SMURF1 NUDT6 ABCB1 TGFB3 RHOA CD44 HAT1 SMAD4 ITGB1 INS GDF7 TGFB1 ZFP42 TBX5 ITGA6 KAT2B NES GDF15 ITGAX JAG1 TERT NOTCH1 SOX9 IL6 SLC17A5 IFNG PTK2 BGLAP ITGAV WNT3A BMP2 ACTA2 KDR VIM SMURF2 IL10 BDNF ANPEP FGF2 PROM1 PPARG VCAM1 FUT1 RUNX2 MMP2 POU5F1 CSF2 HGF PDGFRB ENG GDF6 CASP3 GDF5 BMP4 IGF1 FGF10 GTF3A ANXA5 NGFR SOX2 CTNNB1 ALCAM BMP7 VWF PTPRC THY1 TNF LIF EGF IL1B
